Paper: PMC8820740
Gene lists read by software from the paper's tables and supplementary files (Rummagene). Names were converted to human gene symbols, whatever the organism studied; row order is not kept.

Column: elife-71892-supp1.xlsx-Table_S9_FM1-3_clusters-GeneName_human
Caption: enriched in CA1 neuropil TRAP over cell bodies TRAP; 1211 mRNAs; Figure 1B, see **Supplementary file 1A and B**  Tables used in this study.(A) Dendrite-present mRNAs results of DESeq2 analysis. ‘Neuropil_vs_CB’ indicates results of CA1 neuropil/CA1 cell bodies TRAP comparison, ‘TRAP_vs_RNAseq’ indicates results of CA1 neuropil TRAP/CA1 neuropil RNAseq comparison. ‘CrePos_vs_CreNeg’ indicates results of Camk2a-Cre-positive CA1 neuropil TRAP/Camk2a-Cre-negative CA1 neuropil TRAP comparison. (B) Dendrite-enriched mRNAs results of DESeq2 analysis. ‘Neuropil_vs_CB’ indicates results of CA1 neuropil/CA1 cell bodies TRAP comparison, ‘TRAP_vs_RNAseq’ indicates results of CA1 neuropil TRAP/CA1 neuropil RNAseq comparison. ‘CrePos_vs_CreNeg’ indicates results of Camk2a-Cre-positive CA1 neuropil TRAP/Camk2a-Cre-negative CA1 neuropil TRAP comparison. (C) RNAscope probes used in this study. (D) DEXSeq analysis of differentially localized 3′UTR isoforms. Results of DEXSeq analysis comparing 3′UTR expression in CA1 neuropil and cell bodies TRAP is shown. APA event types are indicated (APA type), and the relative location (UTR type) of the 3′UTR-APA UTRs is indicated. Genomic coordinates for mm10 are given. (E) rMATs analysis of differentially localized AS events. Results of rMATs analysis comparing alternative splice events from CA1 neuropil vs. cell bodies TRAP. Results are organized by event type, and coordinates of the exons involved in the splice event are given. (F) RNABP KO data used for splicing analysis. Description of RNA-seq data used for analysis of RNABP KO data in mouse brain. (G) Compartment-specific FMRP-CLIP scores. All CA1-expressing genes with detectable FMRP binding in the CA1 cell bodies and dendrites were assigned a compartment-specific FMRP-CLIP score. (H) dendritic FMRP targets. (I) FMRP target functional clusters. Whole-cell FMRP targets were divided into functional clusters by the HumanBase software. Three clusters had >100 genes. The gene names for those clusters are shown here. (J) ASD SFARI genes functional clusters. Potential ASD genes (from SFARI) were divided into functional clusters by the HumanBase software. Four clusters had >100 genes. The gene names for those clusters are shown here. (K) DESeq2 analysis for FMRP KO vs. WT TRAP. Results of DESeq2 analysis. ‘Localization’ indicates results of CA1 neuropil/CA1 cell bodies TRAP, FMRP KO/WT comparison, ‘CB_only’ indicates results of CA1 cell bodies TRAP only, FMRP KO/WT. ‘Neuropil_only’ indicates results of CA1 neuropil TRAP only, FMRP KO/WT comparison
Genes (976): ARID5B, FMNL2, DNM1, MAGI2, AKAP9, PTPRD, UGP2, MAPK8IP1, USP32, ENTPD4, USP34, SETX, SLC39A10, PLEC, SEMA6A, CLIC4, PIP5K1C, PRRC2C, WDR7, PCSK1N, KIF5A, ATF2, WDR26, CYLD, SATB1, LMTK1, BRINP1, PPP1R9B, EFR3A, NRXN2, RAB6B, CTNND2, CNOT1, KIFC2, NDRG2, ITSN1, ULK2, AGO2, CEP350, EEIG1, DGKZ, SNPH, TTBK1, NBEA, SETD2, ZMYM2, MICAL3, CRTC1, SMG1, WNK2, TRO, HMGXB3, GNB1, SCN8A, MGA, CDK16, ARHGEF2, KIDINS220, CSNK1G2, MAPKBP1, TMF1, RB1CC1, NOVA2, NFIX, PTPRJ, TAOK1, DOC2B, BTAF1, TMEM151B, CAND1, SLC4A3, PNPLA8, TBC1D16, MARF1, CACNA1C, AGAP3, DMTF1, PIK3CB, PACS2, CKAP5, MYO18A, PPP4R4, CACNA1E, TMEM94, UBE3A, LNPEP, SEC24B, UBA6, ATRNL1, LARP1, TPGS2, QRICH1, CSNK1E, PCM1, SHANK2, EWSR1, RANBP2, ASAP1, SSBP2, OLFM1, KIF5B, PCDH17, HMBOX1, RNF157, SMURF2, AP2A2, PPP6R1, KIF2A, ABCA2, LMTK2, ZFHX2, PPP2R5C, WDFY3, KIF5C, SMARCA4, TENM4, TLK1, IGIP, MAPK8IP3, HDAC4, NCKAP1, TRRAP, ANAPC5, GTF3C2, SON, SLC4A4, CHD8, MYO7A, CHD5, CDK14, DAGLA, AGO3, PAK4, GABRA4, WWC1, DST, SEC23A, PDZD2, EIF4G1, ATP13A3, TAF4B, CSE1L, ATN1, QSER1, THRA, POM121C, RAB11FIP3, B3GAT1, RASA1, PIK3CA, PXK, GABBR1, APOD, PIGQ, PCDH11Y, SYNPO, USP27X, PTPRS, ZHX3, CSNK2A3, ATXN2, DLG4, CAMSAP2, VPS13B, CDC42BPB, CAMK2B, NEDD4, ZMIZ1, INPP5A, TTC3, GBF1, RALGPS1, MYO10, MYT1L, MGLL, STRN4, PKP4, MAP4, ATRX, RALGAPA1, MED13, IGSF11, FRY, NRXN3, UBR1, ARHGAP35, AKAP6, ELK4, PTGDS, TNRC6B, DPY19L1, KAT7, TRAPPC10, PTPRT, SEC14L1, PRICKLE2, NR4A3, PRKCE, PLP1, VPS13D, EXTL3, TPTEP2-CSNK1E, BTBD1, ZEB2, ITPR2, SLITRK5, TRIM2, VPS54, SIPA1L3, RIPOR1, RAB11B, KANSL1, WHRN, SBF2, ANKIB1, DIO2, RYR2, NLGN3, DMXL2, MARK2, PICALM, ADARB1, TSHZ3, BTBD3, KCND2, CLIP3, SYMPK, DNAJC6, VPS13A, HECTD1, SCAF1, RNF10, CACNA1B, PTCH1, ADGRL1, USP6NL, RASGRF1, SREBF2, CYFIP2, RICTOR, ABHD8, CDC42BPA, KCNA1, PIP5K1B, CABIN1, HYCC2, KMT2D, LRRC8D, RABL6, RTN2, CDC73, SRGAP2C, GSK3B, LRCH3, ATG2B, CDC27, ARHGAP44, BRINP2, KMT2C, PLEKHB1, NOS1, RAPGEF2, PPP1R9A, ARFGEF1, R3HDM4, C2CD3, PPP3CA, ARHGAP21, OGFRL1, UBE4A, SOBP, COBL, PITPNM1, NLGN1, TRIM37, SORBS2, CSDE1, MGAT4B, FBRSL1, PPP4R3B, SEC16A, EPB41, FLNA, EPC2, AFF3, NLK, MACF1, AP2B1, UBL3, LTN1, CNKSR2, IPO9, HIVEP3, PRKCZ, MAP4K3, WSB2, MAPK1, DMD, KCNH7, PDS5B, GRIN2B, SEC24A, PANX2, SORBS1, FRMPD4, GUCY1A2, HOMER1, CACNB3, PDZD8, PEAK1, RIMS1, MAST2, NRSN1, SPTAN1, CHN2, SACS, DENND4A, MBD5, PCDHAC2, SLITRK3, CHST8, HTT, MAP3K7, TRIM33, SGIP1, FXR2, SLC30A9, FBXL5, DNAJC13, FAM171B, NUFIP2, EIF3F, RPS2, UBE3C, CLTC, MVB12B, EPN1, CCNI, KNDC1, USP22, FHIP1B, PLEKHA3, PEG10, TRAK2, RNF11, RC3H2, XPOT, FCHO1, CASKIN1, NCOR2, SNAP91, CLCN3, RUSC2, NOMO2, WNK1, RAPH1, NUP153, LGI2, ANAPC1, CCDC88A, MAP3K10, ABI1, ZHX1, USP15, IQSEC3, FAT3, PLXNA1, EIF4G3, KIF21B, NOMO1, MYCBP2, SCMH1, NFAT5, CAMTA1, PLEKHA5, TESK1, NEURL4, NIPBL, SNX5, SPTBN1, AGAP2, ZEB1, GID4, RHOBTB2, WASF1, MSL2, SLC1A2, NDST4, DYNC1H1, SEMA6D, LIFR, AKAP10, GRAMD1B, ADCY5, AFF2, SHOC2, DLG1, GPBP1, TOGARAM1, SECISBP2L, ACO2, MID2, OMG, CAMK2N1, ADAR, RPRD2, MED13L, HDAC5, BEGAIN, ANK2, GNAL, STXBP5L, SLC12A6, HERC1, AR, KAT6B, KDM2A, NCDN, NDST3, LRRN2, FAM135A, GIT1, ENPP2, SCAF11, HIVEP2, OCRL, ZMYM4, DIP2C, TCF20, BRSK2, ARHGAP29, DDX6, ADGRB2, WASF3, FBXO11, GNAO1, PIP4K2B, IPO5, ADGRL2, ZER1, UBE4B, CCSER2, DLGAP4, BRAF, DIAPH1, GABRA5, RALGAPB, KCNQ3, YLPM1, TBR1, ZFP91, ARL2BP, KCNB1, USP12, STXBP1, EPB41L1, USP6, ZFYVE9, RPH3A, UBR4, ANKRD17, SPAG9, TMEM131, SEMA7A, LYST, RC3H1, DYRK1A, RALGDS, ASIC2, UBTD2, IGSF9B, TLN1, CELF2, AGTPBP1, RAPGEFL1, GSK3A, EHBP1, GRIK5, CLEC16A, KCNMA1, KRIT1, SMAD2, DPP8, ATAD2B, ATP6V0A1, PPP1R13B, SENP3, UNC79, PRRC2B, ELMO1, MAPK9, UBAP2L, APBA1, SRGAP3, CACNA1A, BSN, SLC17A7, DROSHA, FUS, ZBTB33, RAI1, MADD, C2CD5, CACNB4, UNC80, EPB41L4B, NR2C2, PPP1R37, PPP4R3A, VPS13C, PALM, PPP3CB, RBL2, SPIRE1, USP31, SCRT1, PER3, DMWD, XPO1, USP24, TRIM9, DENND4B, HNRNPUL1, PIK3R1, FAM13C, MAPK8IP2, PEG3, PLXND1, PI4KB, SASH1, PTPN4, SPRED1, PIP4K2A, CDK19, PRRC2A, GRM5, WIZ, IPO13, SLC30A4, EP400, MAPK4, NDST1, SMARCA2, ANKRD12, RIMBP2, EP300, VCPIP1, WDR13, MDGA2, RIMS3, SPTBN2, SUSD4, TCF4, DAPK1, PDE4D, DCAF6, PHF2, LARGE1, SBF1, ADAM12, NEDD4L, CUL9, FBXL3, CDK5R2, RFTN2, ANKRD13C, KAT6A, MEF2C, RFX7, NAV1, EMSY, AGFG1, ARID1A, CUX2, CNIH2, CLOCK, SPEG, ZBTB20, EPS15, TRIO, TULP4, LRRTM2, HECW1, PCNX2, AP1B1, PUM1, KMT2A, LRRC4B, MBD4, XPO7, SUZ12, N4BP1, DSCAML1, DLGAP3, TJP1, DDN, MAZ, ADGRB3, GTF2I, FRS2, PRR12, CASK, UBR5, CAB39, CACNA1I, ASH1L, MAST3, TRIP12, ZMIZ2, R3HDM2, DSCAM, ZBTB18, CEP170B, TNS3, RHOT2, SKI, RB1, NTNG2, ZC3H14, PYGO1, NSMF, TLN2, FAM120A, VWA5B2, MPHOSPH9, GPR158, PTEN, DOCK3, SPTB, PDE4A, ARID2, GATAD1, MPP2, SOS1, APC2, CLASP2, COP1, KIF1B, UBA1, MAP2, MPRIP, EIF4G2, HCFC1, TIAM1, PBX1, EHMT2, BAG6, DZANK1, TBC1D9B, NTRK3, AGAP1, MON2, PHF3, ST3GAL2, ARHGAP20, KCNQ2, PDS5A, CREBBP, AP2A1, PPP2R2B, MAST1, DTX1, PCLO, ERBIN, NCOA6, DICER1, GLUL, LRRC7, CUL3, HERC2, BRSK1, MICAL2, GRIN2A, TMCC2, PGBD5, LRRC8B, ZDHHC8, FOXK2, PIAS2, CENPB, JUND, RNF44, CELSR2, AAK1, SF3B1, AGO1, USO1, PLK2, MINK1, SCN2A, KALRN, ANKRD11, CHD4, PCNX3, CTNNB1, HS6ST3, ROCK2, KLHL29, PRPF8, ARHGEF17, PPFIA3, GRM3, MAP1A, OGT, WAPL, PSME4, NR3C2, SCAP, MTA1, SCN1A, ARHGAP5, SPEN, FAT4, CHD3, TRIM24, IQSEC1, PCDH7, GABRB3, WWP1, RMI1, URAD, ATP2B2, PI4KA, BCR, TAF2, UBR3, DLGAP2, FEM1B, ATP1A3, SHANK1, BCL11A, MANEA, ADGRL3, BICRA, BRD4, FASN, JPH4, VPS37A, TSPOAP1, CAMK2A, B3GALT1, ARHGEF11, ULK1, JMJD1C, TSHZ1, SRCAP, CHST15, SETD3, NCOR1, CDKL5, TTBK2, ARPP21, KMT2E, ABR, SNX13, PIKFYVE, SENP6, JPH3, SRGAP2, STRBP, CLU, PAXIP1, CADPS2, PPP2R3A, ZBTB38, MBP, SGSM2, NOMO3, PDE2A, NLGN2, PNRC1, TCF25, ZCCHC14, SYNJ1, TNK2, XPO6, LRBA, ARAP2, DLC1, RGL1, WWC2, PTPRN2, WAC, LRRC4, TENM3, STK25, PCDH11X, KCNH5, PLEKHM2, SYT7, NR3C1, CST3, UNC5A, BIRC6, ARHGEF7, RIF1, CLASP1, MAP1B, RRAGD, CACNG7, TBL1XR1, DOCK1, CIC, MEF2D, EXT1, PAN3, NAV3, DHX9, CSNK1G3, ADCY8, DMXL1, USP29, FAM91A1, MAPK3, NPAS2, IQSEC2, NISCH, DUSP7, BPTF, PSMB5, SSBP3, CEP170, SRGAP2B, SBNO1, BTBD7, FAM135B, ARHGAP32, PPP2R5B, ADNP, BICRAL, PHACTR1, CBL, SLF1, NPAT, SP3, MYO6, PIK3C2A, GRIK4, FMN2, MEF2A, PIAS1, DIDO1, HUWE1, LATS1, RAPGEF4, NACC1, NRIP1, SGK1, DCLK2, NHSL2, PRKDC, ATXN1, FUT9, ARHGAP39, EVI5, ARMCX1, RASL10B, DZIP1, CDH2, TRPM7, MRAS, ADCY1, WDTC1, TSC2, AKT3, DZIP3, GRK2, RAB11FIP2, MYH10, ATMIN, ATF7IP, POM121, CDK12, MOBP, SYN1, ATM, USP7, SOCS5, ARHGAP23, SAMD4B, FYCO1, TPR, PTBP3, DUSP8, ATXN7L3, ZFR, FOXO1, ZC3H7B, PAPOLA, MFHAS1, HCN1, POLR2M, ARHGAP33, IPO7, RIMS2, MSL1, SRRM2, STAG2, SHC3, CELF4, R3HDM1, FYN, PPARD, UBE3B, EPHA6, TSHZ2, PSD, MTOR, NCOA1, UBQLN2, PHLPP1, RAPGEF1, ASXL3, SOS2, TRPC5, BCL9L, OGDH, HELZ, RTN3, RBM27, PUM2, SRCIN1, TNKS2, AUTS2, TAB2, ZYG11B, ASCC3, DAAM2, LHX2, PDE8B, KIF1A, CAB39L, RTN4, CSNK2A1, VPS35, NWD2, NOVA1, SRC, RTN1, TMEM184C, PTCHD1, TNPO3, SMG7, FOXJ2, ITPR1, TNRC18, BAP1, SIK3, HIPK1, COPA, GSE1, TRAK1, CAMTA2, PBRM1, POLR2A, TPT1, PCDH9, HIVEP1, AKAP11, APC, ICE1, UNC13A, PPP2R5E, CACNA1G, GNAS, AQR, HEATR5B, LRRN3, RUNDC3A, JAK2, REV3L, CLVS1, EEF2, DOCK9, HCN2, PCDH19

Column: elife-71892-supp1.xlsx-Table_S10_ASD_clusters-GeneName_human
Genes (729): CHAMP1, GOLM2, ANKS1B, DOLK, FMR1, CDH11, PRUNE2, GGNBP2, SND1, HNRNPH2, DISC1, BCL11A, FGFR1, MAOB, SGSH, KIAA0232, SRCAP, RGS7, HRAS, AHDC1, TAF1C, ESRRB, BRINP3, CDH22, MSX2, YY1, SLC9A6, TECTA, ADNP, MYO9B, RPS6KA2, PARD3B, JARID2, SYNJ1, ILF2, ARHGAP5, CUX2, KMT5B, SLC6A8, WWP1, CNOT3, NFIX, TCF4, TCF7L2, NR3C2, SHOX, BICRA, SCP2, HDLBP, EXT1, EIF4G1, FOXG1, GRID2, SLC1A2, ANK2, TRAPPC6B, SLC6A1, SNX5, MYO1E, CLIP2, MYO16, GALNT8, CIC, SYT17, BRCA2, CUL7, PRKCA, GRIK4, GRIA1, KDM6A, ITPR1, PCDHA9, LZTS2, NRP2, ANKRD11, NINL, SHANK2, CHD3, KIF13B, SPEN, TRIM32, CACNA1D, ZFYVE26, NXF1, TBC1D31, DPYSL2, ENPP1, GRIN2B, LDB1, GRIN1, CLTCL1, MEIS2, MECP2, CHRNA7, DDC, UIMC1, ZMYM2, NEO1, NCOA1, KMT2A, JMJD1C, GRIK3, CHRM3, NOVA2, NTNG1, TAOK1, MARK1, CTNNB1, PRODH, CACNA1H, APBB1, PHF7, TPO, LRP2, GFAP, PRKD1, TDO2, PTEN, RANBP17, BRD4, ATP1A3, SLC1A1, SLC6A4, AVPR1B, SLC25A12, GPX1, FOXP1, C12orf57, SLC6A3, IMMP2L, CDH10, KDM6B, LZTR1, SRPRA, KIF5C, RORB, ACY1, MTF1, SNX14, GRM7, PCDH11X, HUWE1, CREBBP, ZNF292, MYLK, PCDHA10, GABRG3, CACNA2D1, DVL3, UBR1, MAP1A, NTRK2, KMT2C, MSANTD2, RNF38, CYLC2, POGZ, DLX6, FAT1, WWOX, PDE1C, MPP2, TRRAP, CHMP1A, CHD2, SASH1, GPC6, YTHDC2, NIPA2, DPP3, LMX1B, TAF1, TRIM23, AMT, SYNCRIP, HLA-G, TSPAN4, RFX3, CHKB, PSD3, TBL1XR1, STX1A, DSCAM, TERF2, MAPK3, IGF1, PRKAR1B, CNTNAP5, RIT2, MBD3, MYO5A, ATP2B2, DNAH17, PPP2R1B, SLC25A27, SAE1, LAMA1, MYH9, PPFIA1, SETBP1, APBA2, INTS1, PCDHA3, RAC1, PRKD2, CSMD1, NSD2, VWA7, WNT1, CDK13, SLC27A4, UPF2, RPL10, CUL3, ZC3H4, CNTN5, FBXO40, VASH1, HLA-A, ARID2, CHD8, TRPM1, STK39, WDFY3, PCDH9, SYN2, DLG4, AR, CDC42BPB, NFIA, MTHFR, NUP155, BIRC6, TRAPPC9, ALG6, ERBIN, SETDB2, KIF14, RPS6KA3, BCORL1, IL1RAPL2, ZNF517, KCNJ10, SMC1A, TRPC6, KCNQ3, UBR5, SLC12A5, LAMB1, GALNT2, ACTN4, ELAVL2, DDHD2, ASTN2, POLA2, ZMYND11, HCFC1, PLN, DLX2, CACNB1, PSMD12, FGF14, SETDB1, PTK7, RALGAPB, KAT2B, KAT6A, KDM4C, TBX1, UBE3C, PACS1, CLN8, RAB2A, IL1RAPL1, CDKL5, THBS1, OFD1, YWHAE, MCM6, EXOC3, ARNT2, SON, SATB2, GIGYF1, AGAP2, CADPS, BRSK2, FRMPD4, PHF3, WASF1, ERG, PTPRT, SOX5, LNPK, NAV2, SYP, NLGN3, HTR1B, PAX6, CSNK1E, GRID1, HYDIN, SCN8A, EEF1A2, DIP2A, CCDC91, OCRL, ELOVL2, SPARCL1, MBD1, GRIP1, EP300, DRD2, AHI1, ATRX, DOCK4, GABRB2, YEATS2, KCND2, AVPR1A, PER2, SHANK1, PLXNA4, ZC3H11A, CAMK4, TMEM134, PCCB, NF1, DIP2C, ARHGEF9, EPC2, NLGN4Y, DPYSL3, MET, PHF21A, KHDRBS2, ANXA1, DMXL2, PXDN, PAPOLG, CNGB3, TAOK2, RIMS2, SSRP1, NLGN2, RIMS1, CASZ1, DLG1, PIK3R2, ANK3, HLA-B, NRXN1, TNS2, PLXNB1, ASMT, GABRA4, SUPT16H, GABBR2, DNAH3, CCIN, BTAF1, ADCY3, PEX7, UBE3A, KRR1, FBN1, PACS2, PBX1, BAZ2B, MBD4, STAG1, MBOAT7, GNB1L, MSL3, CNTN6, DRD1, BICDL1, ALDH1A3, UPF3B, DCC, PCM1, EXOC5, GPC4, SLC45A1, USP45, GIGYF2, GRM5, NBEA, CCT4, SYAP1, NRCAM, TBR1, FEZF2, MED13, KLF16, NPAS2, CHD1, CNOT1, ASAP2, SCFD2, CNTNAP2, MLANA, EN2, ICA1, MRTFB, DDX3X, CDON, CDH8, TCF20, ACTB, KDM5B, SBF1, SERPINE1, PRICKLE2, EPHB2, KIAA1586, GRIN2A, WDR26, VPS13B, TBC1D23, DMWD, KIRREL3, TSPAN17, PAH, USP15, PER1, AGTR2, TRAPPC2L, CUX1, CTCF, ASPM, RBM27, RAI1, ST8SIA2, HSD11B1, YWHAG, SLC25A39, CA6, DEAF1, NIPBL, SEMA5A, MCM4, SCN2A, ALDH5A1, AGAP1, CACNB2, GNAI1, HNRNPU, CACNA1E, SETD2, NAA15, KCTD13, CACNA1C, MAGEL2, RBFOX1, CACNA1G, RELN, KCND3, TBL1X, NR2F1, NUAK1, CHRNB3, KNG1, SETD5, CDK8, SPAST, TRAF7, ELAVL3, SLC35B1, RHEB, POU3F3, KDM3B, STXBP5, HOMER1, APH1A, CASK, OXT, ETFB, P4HA2, DLGAP1, PLXNA3, DMPK, KDM5C, NDUFA5, GRIK5, PRKDC, KCNJ15, AFF2, CPEB4, PTGS2, SLC24A2, GUCY1A2, HIVEP2, CSDE1, DYNC1H1, ZNF827, GRIA2, POMT1, TRIM33, AUTS2, NUP133, SORCS3, VEZF1, LEO1, NCKAP1, MYO5C, CHD7, SCN4A, PHF2, IRF2BPL, KCNC1, EXOC6, ACHE, RAD21, DIXDC1, MAOA, TEK, BTRC, DOCK1, PDCD1, PAK2, MEF2C, DENR, NUDCD2, PDK2, MED13L, CACNA1A, XRCC6, NRXN3, SCAF4, TLK2, AMPD1, LRP1, HDAC4, TRIP12, DPYD, LRFN2, ZBTB20, LAS1L, QRICH1, SMARCA4, MIB1, TSPAN7, PHIP, RAB11FIP5, CNKSR2, CNR1, PRKN, SDC2, CYP11B1, MEGF11, LDLR, TMEM39B, ADSL, SRGAP3, RERE, HTR3A, DEPDC5, MBD5, NEXMIF, GLRA2, SMARCA2, TSPOAP1, SYT1, PTPRB, TSC2, LRBA, PON1, KCNK7, ZSWIM6, ACTL6B, CSNK2A1, CPZ, STXBP1, FBXO11, WAC, KMT2E, CAPRIN1, TFB2M, ELP4, TOP3B, PYHIN1, CCNK, EIF3G, KAT6B, SRSF11, KDM4B, STYK1, NCOR1, TSC1, FAN1, GRIK2, GPHN, MUC4, NLGN1, AKAP9, DHCR7, INTS6, DRD3, EP400, SMARCC2, AP1S2, SMG6, TTN, GABRA3, ESR2, DLGAP2, CLASP1, KCNQ2, ZMIZ1, SLC38A10, CTNNA2, ADORA3, UNC13A, ITGB3, KCNS3, PPP2CA, MYT1L, DMD, CADPS2, XPO1, PITX1, TAF6, PPP2R5D, SEZ6L2, FABP5, NTRK1, USP9X, CMIP, GABRB3, SYNE1, GALNT10, GNAS, PLAUR, HDAC8, HERC2, AGO1, VIL1, LEP, SET, SNTG2, GPD2, DYRK1A, CADM1, EIF4E, PTPN11, CCNG1, GLO1, NFIB, USP7, MSR1, ZBTB16, FBXO33, TNRC6B, NCAPH2, KANK1, THRA, CEP290, GSTM1, BCKDK, IQSEC2, SYN1, DAGLA, SMC3, EFR3A, CACNA1B, SMAD4, HECTD4, SPP2, KCNB1, NTRK3, SYBU, CD276, SKI, PHRF1, ARHGEF10, PHF8, PPM1D, FXN, KANSL1, CPT2, AGO2, ZMYND8, PRPF39, ZWILCH, DPP6, SGSM3, POT1, CTNNA3, SETD1B, SF3B1, CIMAP1D, AGO3, CACNA1F, PCDHA2, NRXN2, CACNA1I, NACC1, CAMK2A, DPP4, REEP3, PTBP2, SNAP25, PHB1, VAMP2, CAMK2B, ATP10A, TRIO, ITSN1, AP2S1, RALA, GTF2I, UBE2H, KCNMA1, DUSP15, UBN2, PAX5, CD99L2, POMGNT1, HMGN1, FGA, SOD1, MYH10, CC2D1A, METTL26, SLITRK5, RSRC1, SETD1A, DST
